Source: Rummagene, which extracts columns of genes from supplementary tables. Genes are given as human symbols even where the study used another organism, and not in the table's order.

Genes (5): ADGRA2, AGTR1, CXCR5, GPER1, S1PR1
Column: ijms-18-02713.nxml--GPCR
Caption: of chemokine receptor CXCR4 and the G-protein estrogen receptor (GPER) (Section 3, summarized in **Table 3**)  GPCRs involved in the regulation of tumor angiogenesisLPAANGIIS1POrphanCXCL12CCL5Orphan, 17β-Estradiol

Paper: PMC5751314
